Paper: PMC6941860
Gene lists read by software from the paper's tables and supplementary files (Rummagene). Names were converted to human gene symbols, whatever the organism studied; row order is not kept.

Column: main.nxml--Unnamed_0
Caption: There were also marked medium-dependent transcriptional differences across several metabolic pathways (**Table 1**)  Transcriptional Differences in Metabolic Genes in T Cells Cultured in HPLMdFBSSerine BiosynthesisPHGDHPSAT1PSPHGlycine, Arginine, Proline BiosynthesisSHMT1SHMT2PYCR1ASS1Aspartate BiosynthesisGOT1Cholesterol BiosynthesisHMGCS1HMGCRMVDFDFT1
Genes (12): SHMT1, PSPH, MVD, ASS1, SHMT2, HMGCS1, PYCR1, FDFT1, GOT1, HMGCR, PHGDH, PSAT1
